Paper: PMC8435429
Source: Rummagene, which extracts columns of genes from supplementary tables. Genes are given as human symbols even where the study used another organism, and not in the table's order.

Column: JCMM-25-8796.nxml--Unnamed_0
Caption: or TRIzol Reagent (Thermo Fisher Scientific) according to the manufacturer's instructions. A total of **2**  Primer sequenceHumanNotch2Notch3Notch4JAG1JAG2DLL1DLL3DLL4Hes1COL1A1COL3A1ACTA2FN1GAPDHRat
Genes (10): COL1A1, DLL4, ACTA2, FN1, JAG1, JAG2, DLL3, COL3A1, GAPDH, DLL1
